Paper: PMC8611783
Gene lists read by software from the paper's tables and supplementary files (Rummagene). Names were converted to human gene symbols, whatever the organism studied; row order is not kept.

Column: CTM2-11-e579.nxml--Unnamed_2
Genes (5): CD14 CD19 CD38 IL3RA NCAM1
